Paper: PMC11190378
Source: Rummagene, which extracts columns of genes from supplementary tables. Genes are given as human symbols even where the study used another organism, and not in the table's order.

Column: skae154.nxml-Table_5-Unnamed_0; skae154.nxml-Table_6-Unnamed_0
Genes (30): MYF6, MYF5, MYOG, CKMT2, SLC2A4, IGF1R, MT2A, LDHB, PDP1, CAPN6, CKM, PYGM, SPARC, FOXO4, RHEB, SDHA, PDE4B, DCN, TRIM63, AKT1, MYOD1, CS, MMP2, PRKAA2, MYH2, PAX7, GLUD1, INSR, MEF2C, FNDC5

Column: skae154.nxml-Table_7-Unnamed_0
Genes (10): SLC30A5, NFE2L2, NFKB2, PARK7, SLC39A14, SLC30A7, RYR1, SLC39A8, GPX1, SLC39A7

Column: skae154_suppl_supplementary_table.docx-0-Supplemental_Table_1_Target_gene_primer_information
Genes (44): IGF1R, AZGP1, SLC30A5, FOXO4, GLUD1, PAX7, FNDC5, PDP1, CKM, SLC39A8, CS, SPARC, RPS9, MMP2, SLC39A14, AKT1, NFKB2, RYR1, GPX1, DCN, MYH2, CKMT2, SLC39A7, SLC30A7, MYF5, PDE4B, PRKAA2, LDHB, SDHA, MYOD1, NFE2L2, PARK7, MYF6, MT2A, MYOG, MEF2C, INSR, RHEB, CAPN6, SLC2A4, MMP9, TRIM63, EEF1A2, PYGM
